Paper: PMC9528760
Gene lists read by software from the paper's tables and supplementary files (Rummagene). Names were converted to human gene symbols, whatever the organism studied; row order is not kept.

Column: CPR-55-e13310-s001.xlsx-Sheet1-Gene
Caption: Total RNA was extracted from WAT samples of three control and GDF**1**  SUPPLEMENTARY TABLE 1 Human and murine primer sequences used in this study  Click here for additional data file
Genes (15): ACOX1 ACOX2 ACOX3 ACTB CIDEC ELOVL3 GAPDH GDF11 KLF15 PLIN1 PLIN2 PLIN5 PPARG SLC2A4 UCP1
